Source: Rummagene, which extracts columns of genes from supplementary tables. Genes are given as human symbols even where the study used another organism, and not in the table's order.

Genes (44): ALDH1A1, ARID1A, BZW2, C19orf53, CALR, CCT5, CNN3, CRABP2, DDX17, DFFA, ENO1, G6PD, GAPDH, H1-2, H2BC12, H2BC5, H2BC9, HDGF, HMGA1, HNRNPD, IFI16, IK, JPT1, KIF2C, LGALS1, MNDA, MPHOSPH6, NOC3L, PFKP, PFN1, PPP1CC, PRCC, PRKDC, RACGAP1, S100A11, S100A4, S100A6, SUB1, THUMPD1, TKT, TOP2B, TRIM28, UBE2M, ZYX
Column: Table1.xlsx-diffSig-Unnamed_0

Genes (25): ALDH1A1, C19orf53, CALR, CCT5, H1-2, H2BC12, H2BC5, H2BC9, HDGF, HMGA1, HNRNPD, IFI16, JPT1, KIF2C, LGALS1, MPHOSPH6, NOC3L, PFKP, PFN1, PRKDC, RACGAP1, S100A4, S100A6, UBE2M, ZYX
Column: Table2.xlsx-cox_output-gene; Table4.xlsx-cox_output-gene

Genes (14): ACAT2, ALB, ALDH1A1, ALYREF, CRABP2, DDX5, DHRS7, G6PD, NEFL, PDLIM1, RSL1D1, S100A4, SNRPA1, TPM4
Column: Table3.xlsx-diffSig-Unnamed_0

Genes (2180): A2M, AAMDC, AASDHPPT, AATF, ABCC11, ABCE1, ABHD12, ABHD2, ACAA1, ACAT1, ACP1, ACSL4, ACTB, ACTG1, ACTN4, ACTR1B, ACTR2, ACY1, ACYP2, ADAM10, ADAM15, ADAMTS1, ADCYAP1R1, ADD3, ADGRG1, ADGRG2, ADI1, ADIRF, ADPRS, AFF1, AFF4, AGER, AGO3, AGR2, AGR3, AGRN, AGTRAP, AHCYL1, AHNAK, AHR, AIFM1, AIMP2, AK2, AKAP19, AKAP9, AKIRIN2, AKR1B15, AKR7A2, ALCAM, ALDH3A2, ALDOA, ALG2, ALG5, ALKBH3, ALKBH7, ALPG, ALPL, ALPP, AMOT, AMOTL2, AMY1B, ANAPC15, ANAPC16, ANGPTL4, ANKRD10, ANKRD37, ANKRD65, ANO1, ANO6, ANOS1, ANXA1, ANXA11, ANXA4, ANXA5, AP1M2, AP1S1, AP1S2, APEH, API5, APLP2, APMAP, APOA1, APOE, APOL1, APOL2, APOL6, APP, APPL1, AQP3, AQP5, AR, ARC, AREG, ARF3, ARF4, ARF5, ARG2, ARHGAP29, ARHGAP4, ARHGEF12, ARHGEF2, ARID4B, ARIH2, ARL14EP, ARL2, ARLN, ARMC10, ARNT2, ARPC1A, ARPC1B, ASAH1, ASAP1, ASCC3, ASPH, ASPSCR1, ASRGL1, ASS1, ATAD3A, ATF1, ATF6B, ATF7IP2, ATG13, ATG5, ATL3, ATM, ATN1, ATOX1, ATP1A1, ATP1B1, ATP2C1, ATP5F1B, ATP5F1C, ATP5F1D, ATP5F1E, ATP5IF1, ATP5ME, ATP5MJ, ATP5MK, ATP5PB, ATP6AP2, ATP6V0B, ATP6V0E2, ATP6V1B1, ATP6V1F, ATP6V1G1, AUP1, AURKAIP1, AUTS2, B2M, B3GAT3, B4GALNT1, B4GALT3, BACE2, BACH1, BAD, BAG5, BAG6, BANF1, BCAM, BCAP29, BCAP31, BCAS2, BCAT1, BCKDHA, BCL11A, BCL9, BDH2, BDP1, BET1, BEX3, BGN, BHLHE41, BICD1, BID, BIK, BIN1, BIRC2, BIRC3, BIRC5, BLVRA, BLVRB, BMAL2, BOC, BOP1, BORCS5, BPTF, BRCC3, BRD2, BRD4, BRI3, BRK1, BSG, BST2, BTC, BTF3L4, BTG1, BTG2, BTG3, BUD31, C11orf58, C11orf71, C11orf98, C12orf57, C12orf75, C14orf119, C16orf89, C19orf33, C19orf53, C1QBP, C1R, C1RL, C1S, C1orf122, C2, C20orf204, C20orf96, C21orf91, C3, C5orf15, C5orf24, C6orf89, CA2, CADM1, CALCRL, CALD1, CALM1, CALM2, CALR, CAMK1D, CAMTA1, CAP1, CAPN1, CAPN6, CAPNS1, CAPZA1, CAPZA2, CAPZB, CARD16, CARHSP1, CARMIL1, CARS1, CAT, CAV1, CAVIN2, CAVIN3, CBLB, CBR1, CBX3, CCDC124, CCDC146, CCDC170, CCDC3, CCDC34, CCDC6, CCDC74A, CCDC85B, CCDC90B, CCL2, CCL20, CCN1, CCNA1, CCNB2, CCNC, CCND1, CCND2, CCND3, CCNL1, CCNL2, CCNQ, CCNY, CCPG1, CCT2, CCT4, CCT5, CCT6A, CCT7, CD164, CD164L2, CD24, CD27, CD44, CD52, CD55, CD63, CD74, CD81, CD82, CD9, CDC20, CDC42, CDC42EP3, CDCA3, CDCA5, CDCA7L, CDH1, CDH2, CDH3, CDK1, CDK16, CDK2AP2, CDK4, CDK6, CDKN1A, CDKN1B, CDKN2A, CDKN2C, CDS2, CEBPB, CEBPG, CEBPZ, CEBPZOS, CELF2, CENPW, CEP57, CERCAM, CERS4, CERT1, CETN2, CFAP36, CFAP68, CFAP90, CFB, CFI, CFL1, CGA, CGNL1, CHCHD10, CHCHD2, CHCHD3, CHCHD7, CHD1, CHD4, CHI3L1, CHLSN, CHMP4B, CHODL, CHORDC1, CHPF, CHRD, CHST2, CIAO2B, CIB1, CIMAP1B, CIMAP3, CIRBP, CISD1, CISD3, CISH, CITED1, CITED2, CITED4, CKAP4, CKB, CLDN1, CLDN16, CLDN3, CLDN4, CLDN7, CLDND1, CLEC11A, CLIC4, CLINT1, CLSTN1, CLU, CMAS, CMBL, CMC1, CMPK2, CMTM6, CNBP, CNGA1, CNN2, COA1, COL1A1, COL25A1, COL9A2, COMMD4, COMMD5, COMMD7, COMT, COMTD1, COPB2, COPS6, COPS7A, COQ8B, COTL1, COX20, COX4I1, COX6A1, COX7A2L, COX7C, COX8C, COXFA4, COXFA4L3, CP, CPD, CPE, CPSF7, CPTP, CRABP1, CRACR2B, CRB3, CREBL2, CREBRF, CREBZF, CRELD2, CRIM1, CRIP1, CRIPT, CRLF1, CRTAC1, CRYAB, CSDE1, CSF1, CSNK2B, CSRP1, CSRP2, CST3, CSTF3, CTBP1, CTBS, CTDSP2, CTHRC1, CTNNA1, CTNNAL1, CTNNBIP1, CTPS1, CTSA, CTSB, CTSC, CTSH, CUX1, CWC15, CX3CL1, CXCL10, CXCL14, CXCL17, CXCL3, CXCL8, CYB5R2, CYBA, CYSTM1, CYTH2, DAPL1, DARS1, DBI, DBN1, DBNL, DCDC2, DCTN2, DCTPP1, DCUN1D5, DDB1, DDIT4, DDR1, DDX17, DDX39A, DDX49, DDX5, DDX60, DEFB1, DEGS1, DEK, DEPP1, DERA, DERL1, DFFA, DGCR6L, DGKZ, DGUOK, DHCR24, DHRS4L2, DHRS7, DHRSX, DHX32, DKC1, DKK3, DLAT, DLC1, DLD, DLG5, DLX5, DMD, DMKN, DNAJA2, DNAJA3, DNAJC2, DNAJC3, DNMT1, DOK5, DOP1B, DPEP3, DPM3, DPP7, DPY30, DPYSL3, DRAP1, DRC9, DSC2, DSP, DUSP14, DUSP16, DUSP2, DUSP23, DUSP6, DUT, DVL1, DYNC1LI1, DYNLT2B, DYRK4, EBAG9, EBNA1BP2, EBP, ECEL1, ECH1, ECHDC1, ECI1, EDN2, EDN3, EEF1D, EEF1G, EEF2, EFEMP1, EFHD1, EFNA1, EFR3A, EGFL6, EGFL7, EGR1, EGR2, EGR3, EHD4, EHF, EIF1, EIF1B, EIF2A, EIF2AK1, EIF2AK2, EIF3B, EIF3E, EIF3I, EIF4EBP1, EIF4EBP3, EIF4G3, EIF5, ELAPOR1, ELL2, ELOVL1, ELOVL5, ELP5, EMC10, EMC4, EMC6, EMC7, EMD, EML4, EMP2, EMX2, ENC1, ENO1, ENO2, ENOPH1, ENOSF1, ENTPD1, ENTREP1, ENY2, EOLA2, EPAS1, EPB41L1, EPHA2, EPHA4, EPHX1, EPN1, ERBB4, ERGIC2, ERI3, ERP27, ERP29, ERRFI1, ESYT1, ETFA, ETFRF1, ETNK1, ETV4, ETV5, ETV6, EVA1C, EXOSC10, EXOSC4, EXOSC7, EXT2, EYA1, EYA2, EZR, F3, F5, FAAP20, FABP5, FABP6, FADS3, FAH, FAIM, FAM107A, FAM107B, FAM174A, FAM177A1, FAM20A, FAM3A, FAM3B, FAM50A, FAT1, FAU, FBL, FBXL17, FBXL4, FBXO17, FBXO2, FBXO32, FBXO34, FBXO6, FBXO9, FBXW5, FCGRT, FDX1, FERMT1, FERMT2, FGF18, FGFBP1, FGFR1, FGFR1OP2, FGGY, FH, FHL1, FHL2, FIBP, FIS1, FKBP1A, FKBP2, FKBP3, FKBP4, FKBP5, FLNA, FLNB, FLOT1, FMOD, FMR1, FN1, FNBP4, FNDC3B, FNIP2, FNTA, FOLR1, FOSB, FOSL2, FOXJ1, FOXM1, FOXP4, FPGS, FRMD4A, FRZB, FTH1, FTSJ1, FUBP1, FUNDC2, FXYD3, FXYD5, FYTTD1, FZD3, FZD4, FZD7, G3BP1, GAB2, GABARAPL2, GABBR2, GADD45A, GADD45B, GADD45G, GALM, GALNT10, GALNT8, GAPDH, GATA3, GATA6, GBP1, GBP3, GCLM, GCNT1, GDA, GDF15, GDI1, GDI2, GET1, GET4, GFPT1, GGCT, GGT5, GGT7, GHITM, GIPC1, GLG1, GLIPR2, GLUD1, GLUL, GMNC, GMPR2, GNAI2, GNAI3, GNAS, GNB1, GNB2, GNG5, GNL1, GNL2, GNL3, GNPTG, GOLGA4, GOLT1B, GON7, GPD2, GPI, GPRC5A, GPRC5C, GPX1, GPX3, GPX7, GREB1, GRN, GRPEL1, GSDMD, GSE1, GSN, GSTM1, GSTM2, GSTM3, GSTP1, GTF2H5, GTF3A, GTF3C6, GUK1, H1-0, H1-10, H1-2, H2AC25, H2AC6, H2AJ, H2AZ2, H2BC12, H4C8, HACD4, HAGHL, HBP1, HCFC1R1, HDAC1, HDAC2, HDAC7, HDAC9, HDDC2, HDGF, HDHD5, HEBP1, HEBP2, HECTD1, HES6, HEY1, HIBCH, HID1, HIF1A, HIGD1A, HIKESHI, HINT2, HIPK1, HK2, HLA-B, HLA-C, HLA-DMB, HLA-DOA, HLA-DPA1, HLA-DPB1, HLA-DQA1, HLA-DQB1, HLA-DRA, HLA-DRB1, HLA-DRB5, HLA-F, HLTF, HMGB2, HMGN2, HMGN3, HNRNPA0, HNRNPA2B1, HNRNPC, HNRNPD, HNRNPR, HOMER1, HOPX, HOXD1, HOXD10, HOXD8, HOXD9, HP, HP1BP3, HPF1, HPGD, HPRT1, HS3ST1, HS6ST2, HSD17B10, HSD17B11, HSF1, HSP90AB1, HSP90B1, HSPA5, HSPB1, HSPD1, HSPG2, HTATIP2, HTATSF1, HTR2B, HTRA2, HYI, IAH1, ICAM1, ICMT, ID3, IDH2, IDH3G, IDS, IDUA, IER2, IER3, IFI16, IFI27, IFI27L2, IFI35, IFI44, IFI44L, IFI6, IFIH1, IFIT1, IFIT2, IFIT3, IFIT5, IFITM1, IFITM2, IFITM3, IFNGR2, IFRD2, IFT172, IFT25, IGBP1, IGF2, IGFBP2, IGFBP5, IGSF1, IGSF11, IGSF3, IGSF8, IKZF3, IL32, IL6ST, IMP3, IMP4, IMPDH2, ING4, INPP1, INPP5K, INSIG1, INTS11, INTS13, IQGAP2, IQSEC3, IRAK1, IRF2BP2, IRS2, ISG15, ISOC1, ITFG2, ITGAV, ITGB1, ITGB1BP1, ITGB8, ITIH5, ITM2B, ITM2C, ITPKC, ITPR2, ITSN2, JADE1, JAG1, JARID2, JKAMP, JUN, JUNB, JUP, KAZN, KCNE3, KCNJ15, KCNK15, KCNMA1, KDELR1, KDELR2, KDELR3, KDM5A, KDM5B, KDM6B, KDSR, KGD4, KHDRBS3, KIAA0319L, KIAA2013, KIF13B, KIF1B, KIF9, KIZ, KLF2, KLF4, KLF5, KLHDC2, KLHL24, KLHL42, KLK10, KLK11, KLK5, KLK6, KLK7, KLK8, KMT2E, KRAS, KRCC1, KRT18, KRT23, KRT5, KRT6A, KRT7, KRT8, KXD1, LACTB2, LAGE3, LAMP1, LAMP2, LAMP5, LAMTOR1, LAMTOR4, LAMTOR5, LAP3, LAPTM4B, LARGE2, LARP1, LARP6, LBH, LCN15, LCN6, LDHA, LDHB, LDLR, LDOC1, LEF1, LGALS1, LGALS3, LGALS8, LGALS9, LGR5, LHX1, LIF, LIMA1, LIMS1, LITAF, LLPH, LMAN1, LMAN2, LMBRD1, LMCD1, LMO3, LMTK3, LONRF2, LPCAT3, LPIN1, LPIN2, LRATD1, LRP10, LRP4, LRP5, LRP6, LRPAP1, LRRC23, LRRC47, LRRC59, LRRFIP2, LRRTM1, LSM10, LSM4, LSM5, LSM6, LSM7, LSM8, LTBP1, LTBP3, LTBP4, LTBR, LTC4S, LY6E, LY6K, LYAR, LYNX1, LYPLA1, LYRM1, LYRM2, LYRM4, LYSMD2, LZIC, M6PR, MACROD1, MACROH2A1, MACROH2A2, MAD2L2, MAF, MAFF, MAGED2, MAGEF1, MAGOHB, MAL, MAL2, MAML2, MAN1A2, MAN2B1, MAOB, MAP1LC3A, MAP1LC3B, MAP2, MAP2K6, MAP3K14, MAP4, MAPK13, MAPK15, MARCKS, MARVELD2, MAST4, MATN2, MAZ, MBIP, MBOAT7, MBTPS1, MCM6, MCRIP2, MCTP2, MCTS1, MDH2, MDK, MEAF6, MECP2, MED10, MED13, MED21, MED28, MED29, MED30, MEIS1, MEIS2, MESP1, MEST, MET, METTL26, MFAP2, MFGE8, MGAT1, MGAT4B, MGP, MICOS10, MICOS13, MIDEAS, MIDN, MIF, MIIP, MLEC, MLF2, MLST8, MMADHC, MMP14, MMP23B, MMP7, MOB1A, MOCS2, MORF4L1, MORF4L2, MORN2, MOSPD1, MPLKIP, MPP7, MPPED2, MPST, MRFAP1, MROH6, MRPL13, MRPL16, MRPL17, MRPL18, MRPL19, MRPL20, MRPL21, MRPL34, MRPL36, MRPL40, MRPL42, MRPL45, MRPL51, MRPL52, MRPS12, MRPS15, MRPS16, MRPS24, MRPS34, MRPS35, MRTO4, MSH6, MSLN, MSRB2, MSX1, MT-ATP6, MT-ATP8, MT-CO2, MT-CO3, MT-CYB, MT-ND1, MT-ND3, MT-ND4, MT-ND4L, MT-ND6, MT1A, MT1E, MT1F, MT1G, MT1H, MT1M, MT1X, MT2A, MT3, MTCH2, MTDH, MTFP1, MTHFD2, MTIF2, MUC1, MUC16, MX1, MX2, MXRA5, MYADM, MYC, MYCBP, MYDGF, MYEOV, MYH14, MYH9, MYL12A, MYL6, MYO10, MYO6, MYOF, MZT2A, MZT2B, NAA10, NAAA, NAB2, NABP2, NACA, NADK, NAMPT, NAP1L1, NAV1, NAXE, NBDY, NCAPD2, NCKAP1, NCOR1, NCSTN, NDRG1, NDUFA13, NDUFA3, NDUFA9, NDUFAB1, NDUFAF3, NDUFAF4, NDUFAF6, NDUFB11, NDUFB2, NDUFB4, NDUFC1, NDUFS3, NDUFS5, NECAP1, NEDD8, NEDD9, NEFH, NENF, NEU1, NFIB, NFIX, NFKBIA, NFKBID, NFKBIZ, NFU1, NFYC, NGLY1, NHERF1, NHERF2, NHSL3, NICOL1, NIFK, NIPA2, NIPSNAP2, NKAP, NKD1, NKX2-1, NMB, NME2, NME3, NMI, NMRAL1, NMU, NNMT, NOC2L, NOP2, NOSIP, NOTUM, NPC2, NPNT, NPR1, NPW, NPY, NR1H2, NR2C2AP, NR2F2, NR2F6, NR3C1, NR4A1, NR4A2, NRAS, NRBP2, NRP2, NSA2, NSG1, NT5DC2, NTHL1, NTPCR, NTRK2, NTS, NUCB1, NUDC, NUDT1, NUDT16L1, NUDT2, NUDT21, NUDT22, NUDT3, NUDT4, NUDT5, NUMA1, NUPR1, NUPR2, OAS1, OAS3, OCLN, OLA1, OLFML3, OPN3, OPTN, ORC3, ORMDL3, OS9, OSBPL1A, OTOS, OXA1L, OXCT1, OXR1, OXTR, P2RY6, P4HA1, PA2G4, PABIR2, PABPC4, PACSIN3, PAGE2, PAGR1, PAICS, PALLD, PALMD, PAM, PAM16, PAQR4, PARK7, PARP10, PARP12, PARP9, PARVA, PAX2, PAX8, PAX9, PAXX, PBX3, PBXIP1, PCBD1, PCBP2, PCBP4, PCCA, PCDH7, PCDHB2, PCGF5, PCMT1, PCOLCE, PCP4, PCP4L1, PCSK1N, PDAP1, PDCD5, PDCD6, PDCD6IP, PDE4C, PDE4D, PDE9A, PDGFRL, PDHB, PDIA3, PDIA4, PDK4, PDLIM4, PDXK, PDZD11, PDZK1IP1, PEA15, PEF1, PEG10, PELI1, PEPD, PET100, PEX10, PEX16, PEX5, PFKP, PFN1, PGD, PGK1, PGLS, PGM1, PGM2L1, PHB2, PHF14, PHF20L1, PHGDH, PHLDA2, PHYH, PIGT, PIM1, PIM3, PINLYP, PIP4P2, PKHD1L1, PKIG, PKM, PKN1, PKNOX1, PKP2, PKP3, PLA2G12A, PLAAT3, PLAAT4, PLAT, PLAUR, PLBD1, PLD3, PLEC, PLEKHA5, PLEKHS1, PLK2, PLOD2, PLP2, PLPP2, PLTP, PLXNA3, PM20D2, PMAIP1, PML, PMP22, PMPCB, PNISR, PNN, PNO1, PNPLA4, PNPT1, PNRC1, POGLUT3, POLD2, POLE4, POLR2F, POLR2G, POLR2H, POLR2I, POLR2J3, POLR2K, POLR2L, PON2, POP7, POPDC1, POPDC3, POR, PORCN, PPCS, PPDPF, PPFIBP1, PPIA, PPIB, PPID, PPIE, PPIF, PPIH, PPL, PPP1CB, PPP1R14A, PPP1R15A, PPP1R15B, PPP1R16A, PPP1R1B, PPP1R35, PPP4R2, PPP4R3A, PPP4R3B, PPT1, PQBP1, PRAME, PRDX1, PRDX5, PREB, PRICKLE4, PRKAR1A, PRKAR1B, PRKAR2A, PRKX, PRMT1, PRNP, PRPF19, PRPF38B, PRPS2, PRR13, PRSS1, PRSS21, PRSS23, PRSS8, PSAP, PSD3, PSENEN, PSIP1, PSMA1, PSMA2, PSMA4, PSMA5, PSMA7, PSMB2, PSMB4, PSMB5, PSMB8, PSMB9, PSMC2, PSMC3, PSMD10, PSMD14, PSMD6, PSMD8, PSMG1, PSMG3, PSPH, PTEN, PTGDS, PTGES3, PTGR3, PTGS1, PTK7, PTMA, PTMS, PTN, PTP4A2, PTP4A3, PTPN13, PTPN18, PTPN6, PTPRF, PTRHD1, PUF60, PUSL1, PXDN, QDPR, QSOX1, R3HCC1, RAB11B, RAB11FIP2, RAB11FIP4, RAB1A, RAB1B, RAB25, RAB27A, RAB2A, RAB32, RAB34, RAB5IF, RAB6A, RAB8A, RAC1, RAD21, RAD23A, RAD50, RAD51AP1, RALA, RALBP1, RALGAPA2, RAMP1, RAN, RANBP1, RAP1A, RAP1B, RARG, RARRES1, RARRES2, RASD1, RASSF7, RBM17, RBM3, RBM38, RBM42, RCAN1, RCC1, RCC2, RCCD1, RCN1, RDX, REC8, RECQL, REEP5, RER1, RERG, RESF1, REV3L, REX1BD, REXO2, RGCC, RGL2, RGL3, RGS10, RGS16, RHEB, RHNO1, RHOA, RHOC, RHOQ, RHOU, RHOV, RHPN2, RIMKLB, RIMS2, RING1, RIPK4, RNASE1, RNASEH2C, RNASET2, RND3, RNF10, RNF114, RNF13, RNF130, RNF144B, RNF145, RNF187, RNF19B, RNF212, RNF4, RNF8, RNPS1, ROCK2, ROGDI, RPA2, RPA3, RPAIN, RPF2, RPL10, RPL10A, RPL12, RPL14, RPL15, RPL17, RPL18A, RPL22, RPL22L1, RPL23, RPL23A, RPL24, RPL28, RPL29, RPL34, RPL36AL, RPL37A, RPL38, RPL39, RPL39L, RPL5, RPL8, RPL9, RPLP0, RPLP1, RPLP2, RPN2, RPP30, RPRD1A, RPS12, RPS13, RPS15, RPS16, RPS17, RPS18, RPS19, RPS2, RPS20, RPS21, RPS23, RPS25, RPS26, RPS27, RPS27A, RPS28, RPS29, RPS3A, RPS7, RPS8, RPSA, RPUSD1, RRAD, RRAGD, RRAS, RRBP1, RRM2, RSAD2, RSF1, RSPH1, RTKN, RTL8A, RTL8B, RTN3, RTN4, RTP4, RTRAF, RWDD4, RXRG, S100A10, S100A14, S100A16, S100A4, S100A9, SAA1, SACK1A, SACK1D, SACK1H, SAMD9, SAMHD1, SARAF, SAT1, SAT2, SBDS, SCAMP4, SCARA3, SCARB2, SCD5, SCG5, SCGB1D2, SCGB2A1, SCGB3A2, SCNN1A, SCNN1B, SCP2, SCPEP1, SDC2, SDC4, SDCBP, SDCCAG8, SDF2, SDHA, SDHB, SDHD, SDR39U1, SEC22B, SEC61G, SEC62, SEC63, SECISBP2, SECISBP2L, SELENBP1, SELENOH, SELENOM, SELENOP, SELENOT, SEMA3B, SEMA3C, SEMA4B, SEMA6A, SENP6, SEPHS2, SEPTIN11, SEPTIN7, SEPTIN9, SERBP1, SERF2, SERPINA1, SERPINA5, SERPINE2, SERPINH1, SESN3, SET, SETD2, SEZ6L2, SF3A3, SF3B2, SF3B6, SFN, SFPQ, SFTPB, SFTPD, SH3BGRL3, SH3BP5, SH3GLB1, SHARPIN, SHISA4, SHISA5, SHKBP1, SIGMAR1, SIKE1, SIPA1, SIPA1L2, SIRT2, SKAP1, SKIL, SLBP, SLC10A3, SLC16A9, SLC25A1, SLC25A29, SLC25A36, SLC25A5, SLC25A6, SLC26A2, SLC27A2, SLC29A1, SLC2A1, SLC2A11, SLC2A4RG, SLC30A1, SLC33A2, SLC34A2, SLC35B2, SLC38A2, SLC39A6, SLC39A7, SLC39A8, SLC40A1, SLC44A1, SLC44A4, SLC4A4, SLC4A5, SLC52A2, SLC66A3, SLC67A1, SLC6A20, SLC6A8, SLC7A7, SLC7A8, SLC8A1, SLCO2A1, SLIRP, SLPI, SMAD1, SMAP1, SMARCC1, SMARCD3, SMARCE1, SMCO4, SMIM10, SMIM10L1, SMIM12, SMIM19, SMIM20, SMIM22, SMIM30, SMKR1, SMOC1, SMOX, SMS, SNCG, SNRNP40, SNRPA, SNRPA1, SNRPB2, SNRPD1, SNRPG, SNRPN, SNX3, SNX7, SOD1, SOD2, SOD3, SON, SOX17, SOX4, SOX9, SP100, SPARC, SPATS2L, SPCS2, SPCS3, SPDEF, SPECC1, SPINT1, SPOCK1, SPOCK2, SPR, SPRY1, SPTLC2, SQOR, SRD5A3, SRM, SRP14, SRP72, SRPK2, SRRM1, SRRM2, SRSF10, SRSF11, SRSF3, SRSF4, SRSF7, SRSF8, SS18L2, SSB, SSBP3, SSPN, SSR2, SSR3, SSU72, ST3GAL1, ST3GAL5, STARD3NL, STAT1, STAT3, STAT6, STIP1, STK38L, STMP1, STOML2, STRAP, STUB1, STXBP6, STYXL1, SUB1, SUCLG2, SUMF1, SUMF2, SUMO2, SUN1, SUSD2, SVIP, SYBU, SYNCRIP, SYNGR2, SYNRG, SYPL1, SYTL1, SZRD1, TACC1, TACSTD2, TAF10, TAF11, TAF12, TAF1D, TAGLN2, TAP1, TAPBPL, TARDBP, TASOR, TATDN1, TAX1BP1, TBCA, TBCB, TBX18, TC2N, TCEA1, TCEA3, TCEAL9, TCF4, TCF7L1, TCIM, TCN2, TCOF1, TCP1, TCTA, TCTN1, TCTN3, TEAD2, TEAD4, TENM3, TENT5B, TERF2IP, TESC, TESMIN, TEX264, TFAP2A, TFDP2, TFF3, TFPI, TG, TGFA, TGFBI, TGFBR3, TGIF1, TGM2, THBS1, THBS4, THEM6, THOC3, THOC7, THY1, TICAM1, TIGAR, TIMCC, TIMM10, TIMM13, TIMM17B, TIMM50, TIMP1, TIMP3, TM2D3, TM7SF3, TM9SF1, TM9SF2, TMA16, TMA7, TMBIM4, TMCO1, TMED1, TMED10, TMED3, TMED9, TMEM106B, TMEM106C, TMEM107, TMEM109, TMEM120A, TMEM123, TMEM125, TMEM126A, TMEM126B, TMEM128, TMEM141, TMEM14A, TMEM176A, TMEM176B, TMEM179B, TMEM187, TMEM191B, TMEM205, TMEM222, TMEM243, TMEM248, TMEM35B, TMEM39A, TMEM50A, TMEM50B, TMEM59, TMEM59L, TMEM70, TMEM98, TMLHE, TMOD1, TMPRSS2, TMPRSS4, TMSB10, TMSB4X, TMTC1, TMTC2, TMX4, TNF, TNFAIP3, TNFRSF14, TNFRSF1A, TNFSF10, TNFSF8, TNNC1, TNNT1, TNS3, TOB1, TOMM5, TOP1, TOP1MT, TOP2B, TP53, TP53BP2, TP53I11, TP53I13, TP53I3, TP53INP1, TP53RK, TPBG, TPD52, TPD52L1, TPI1, TPM1, TPM2, TPM3, TPM4, TPPP3, TPRKB, TPT1, TPX2, TRAF4, TRAP1, TRAPPC2L, TRAPPC3, TRIB1, TRIM2, TRIM38, TROAP, TSC22D1, TSC22D2, TSHR, TSHZ1, TSHZ2, TSKU, TSPAN1, TSPAN15, TSPAN9, TSPO, TSPYL5, TSR2, TSR3, TST, TTC17, TTC3, TTYH1, TUBA1A, TUBA1B, TUBB, TUBB6, TUSC2, TUSC3, TVP23B, TWF1, TXN, TXN2, TXNDC12, TXNDC17, TXNRD1, TYMP, TYMS, U2SURP, UACA, UBA1, UBA2, UBA52, UBAC2, UBAP1, UBB, UBD, UBE2A, UBE2C, UBE2E1, UBE2E2, UBE2H, UBE2J1, UBE2J2, UBE2L3, UBE2L6, UBL4A, UBL5, UBL7, UBP1, UCHL1, UFL1, UGDH, UGP2, UPF3A, UQCC3, UQCR11, UQCRC1, UQCRC2, UQCRH, URI1, UROD, UROS, USE1, USP1, USP22, USP25, USP4, USP5, USP53, UTP11, UXT, VAMP3, VAMP7, VAMP8, VASN, VBP1, VCL, VDAC1, VDAC3, VEGFA, VGF, VGLL1, VGLL4, VIM, VMA21, VMA22, VPS28, VPS35, VPS37B, VRK2, VSIG2, VSTM4, VWA1, WAC, WARS1, WASF2, WBP11, WDR13, WDR54, WDR77, WDR86, WDSUB1, WFDC2, WIF1, WIPI2, WLS, WNK1, WNT10A, WNT7A, WSB1, WT1, WTAP, XAB2, XAF1, XAGE2, XPO1, XPOT, XPR1, YAP1, YBX1, YBX3, YDJC, YIPF3, YME1L1, YPEL3, YWHAH, YWHAZ, ZBED11, ZC3H12A, ZC3HAV1, ZCCHC12, ZCRB1, ZDHHC9, ZFAND2A, ZFP36, ZFP36L2, ZFPL1, ZFTRAF1, ZIC1, ZMYM4, ZNF24, ZNF292, ZNF384, ZNF503, ZNF593, ZNF704, ZNF706, ZNF770, ZNHIT1, ZP3, ZPR1, ZRANB2
Column: Table7.xlsx-resistant_marker-Unnamed_0

Genes (751): AAMDC, AATF, ABCC11, ABHD12, ACSL4, ACTG1, ADAM10, ADCYAP1R1, ADGRG1, AFF1, AFF4, AGER, AGR2, AGR3, AKAP9, AKR1B15, ALCAM, ALDH3A2, ALG2, ALG5, ALKBH3, ALKBH7, ALPG, ALPP, AMOTL2, ANGPTL4, ANKRD10, ANO1, ANOS1, ANXA1, ANXA5, AP1M2, AP1S1, AP1S2, API5, APLP2, APMAP, APP, ARC, ARG2, ARHGEF2, ARID4B, ARL14EP, ARNT2, ASAH1, ATF6B, ATG13, ATP1B1, ATP2C1, ATP5F1D, ATP5F1E, ATP5MJ, ATP5MK, ATP6AP2, ATP6V1G1, AUTS2, B4GALNT1, B4GALT3, BACH1, BAG5, BAG6, BCAM, BCAT1, BCL9, BDH2, BDP1, BOC, BPTF, BRD2, BSG, BTG1, BTG2, C14orf119, C16orf89, C20orf96, C5orf15, C5orf24, C6orf89, CADM1, CALCRL, CALR, CAPN6, CARMIL1, CARS1, CAT, CAVIN2, CBLB, CCN1, CCND1, CCNL1, CCPG1, CD27, CD52, CD55, CD63, CD82, CDH1, CDH2, CDH3, CDK2AP2, CDKN1A, CDKN2A, CDS2, CELF2, CERCAM, CERS4, CERT1, CFI, CGA, CGNL1, CHCHD10, CHD1, CHPF, CHRD, CHST2, CIAO2B, CIRBP, CISH, CITED1, CKAP4, CKB, CLDN1, CLDN16, CLDN3, CLDN4, CLDN7, CLDND1, CLINT1, CLU, CNGA1, CNN2, COL1A1, COL25A1, COPB2, COTL1, COX4I1, COX6A1, COX7C, COX8C, CP, CPD, CPE, CRB3, CREBRF, CRELD2, CRLF1, CRTAC1, CSRP1, CST3, CTNNA1, CTNNAL1, CTSA, CTSC, CTSH, CUX1, CX3CL1, CXCL3, CYBA, CYSTM1, CYTH2, DBN1, DCDC2, DDR1, DDX17, DDX5, DEGS1, DEK, DGKZ, DHRS7, DHRSX, DHX32, DLC1, DLG5, DLX5, DMD, DNAJC3, DOP1B, DPM3, DPP7, DSC2, DSP, DUSP14, DUSP6, ECEL1, EDN3, EEF2, EFEMP1, EFNA1, EGFL7, EGR1, EGR2, EGR3, EHD4, EIF1, EIF2A, EIF5, ELL2, EMC10, EMC4, EMC6, EMC7, EMX2, ENC1, ENOSF1, ENTPD1, ENTREP1, EPAS1, EPHA4, EPHX1, EPN1, ERBB4, ERP29, ERRFI1, ETV4, ETV5, EXT2, EYA1, EZR, F3, F5, FAM107A, FAM107B, FAM174A, FAM177A1, FAM20A, FAM3B, FAT1, FBXL17, FBXO34, FBXO9, FCGRT, FERMT2, FGF18, FGFBP1, FKBP1A, FKBP3, FLOT1, FN1, FNDC3B, FNIP2, FOSB, FOXP4, FRMD4A, FZD3, FZD7, GAB2, GABARAPL2, GABBR2, GADD45B, GALNT10, GATA3, GCNT1, GDA, GDF15, GET1, GGT5, GGT7, GLG1, GLUL, GMPR2, GNAS, GNL1, GNPTG, GPRC5A, GPRC5C, GPX3, GRN, GSE1, GSTP1, H1-2, H2AC6, H2BC12, H4C8, HBP1, HECTD1, HEY1, HIBCH, HIF1A, HLA-DMB, HLTF, HNRNPA0, HOMER1, HOPX, HOXD1, HOXD10, HOXD8, HOXD9, HS3ST1, HS6ST2, HSP90AB1, HSP90B1, HSPA5, HTR2B, ICAM1, IDUA, IER2, IER3, IFNGR2, IGBP1, IGF2, IGFBP2, IGFBP5, IGSF1, IGSF11, IGSF3, IGSF8, IKZF3, IL6ST, INPP1, INPP5K, INSIG1, IQGAP2, IRS2, ISOC1, ITGAV, ITGB1, ITM2B, ITM2C, ITSN2, JADE1, JAG1, JARID2, JKAMP, JUNB, JUP, KCNJ15, KDELR1, KDELR3, KDM5B, KDM6B, KDSR, KGD4, KIF13B, KLF2, KLF4, KLHDC2, KLHL24, LAMP1, LARGE2, LCN15, LCN6, LDLR, LDOC1, LGR5, LHX1, LIF, LIMA1, LITAF, LMAN1, LMAN2, LMBRD1, LMO3, LPIN2, LRATD1, LRP10, LRP4, LRP5, LRPAP1, LRRC59, LSM7, LYNX1, LYRM4, MACROH2A2, MAF, MAFF, MAGEF1, MAL, MAN2B1, MAP1LC3B, MAP2, MAP2K6, MAP3K14, MARVELD2, MBIP, MBOAT7, MBTPS1, MCTP2, MDK, MED13, MET, MFGE8, MGAT1, MICOS13, MIDEAS, MIDN, MLEC, MMP14, MPPED2, MRPL45, MRPL52, MT-ATP6, MT-ATP8, MT-CO3, MT-CYB, MT-ND1, MT-ND3, MT-ND4L, MT-ND6, MXRA5, MYADM, MYDGF, MYEOV, MYH14, MYL12A, MYO10, MYO6, MYOF, NAAA, NAB2, NAV1, NCOR1, NCSTN, NDUFA3, NDUFAF6, NDUFB2, NDUFB4, NDUFC1, NEDD8, NEDD9, NEU1, NFKBIA, NFKBIZ, NICOL1, NIPA2, NKX2-1, NMB, NOSIP, NPC2, NPNT, NPY, NR1H2, NSA2, NTPCR, NTRK2, NUCB1, NUDT3, NUDT4, OCLN, OLFML3, ORMDL3, OS9, OTOS, OXA1L, P2RY6, PAGE2, PAM, PAX2, PAX8, PAX9, PBX3, PBXIP1, PCCA, PCDH7, PCDHB2, PCP4, PCP4L1, PCSK1N, PDE4C, PDE4D, PDE9A, PDGFRL, PDIA3, PDIA4, PDK4, PELI1, PET100, PEX16, PGM2L1, PHLDA2, PIGT, PIM1, PIM3, PKIG, PKM, PKNOX1, PLA2G12A, PLAUR, PLD3, PLEKHS1, PLPP2, PMAIP1, PMP22, PNN, POLR2H, POLR2J3, POPDC1, POPDC3, POR, PORCN, PPIB, PPL, PPP1R15A, PPP1R15B, PPP1R1B, PRAME, PRKAR1A, PRMT1, PRSS1, PRSS23, PRSS8, PSAP, PSD3, PSMB5, PTGR3, PTK7, PTPN13, PTRHD1, QSOX1, R3HCC1, RAB11B, RAB11FIP2, RAB11FIP4, RAB25, RAB27A, RAB34, RALBP1, RALGAPA2, RASD1, RCAN1, REEP5, RGL2, RGL3, RGS10, RGS16, RHOU, RHOV, RING1, RIPK4, RNF10, RNF114, RNF13, RNF130, RNF144B, RNF145, RNF8, RPAIN, RPL10A, RPL22L1, RPL23, RPL23A, RPL24, RPL28, RPL34, RPL36AL, RPL37A, RPL38, RPN2, RPRD1A, RPS15, RPS18, RPS21, RPS23, RPS27, RPS28, RPS29, RRAD, RRBP1, RSF1, RTRAF, RXRG, S100A4, S100A9, SACK1A, SARAF, SAT1, SAT2, SCAMP4, SCARA3, SCD5, SCGB3A2, SCNN1B, SCPEP1, SDC2, SDC4, SDF2, SDR39U1, SEC62, SECISBP2, SECISBP2L, SELENOM, SELENOT, SEMA3B, SEMA3C, SEMA4B, SEMA6A, SEPHS2, SEPTIN11, SEPTIN9, SERF2, SERPINA1, SERPINA5, SERPINH1, SEZ6L2, SFN, SFTPB, SFTPD, SHISA4, SIPA1L2, SKIL, SLC25A29, SLC25A36, SLC26A2, SLC27A2, SLC34A2, SLC35B2, SLC39A6, SLC39A7, SLC39A8, SLC40A1, SLC4A4, SLC4A5, SLC6A20, SLC7A7, SLC7A8, SLC8A1, SLCO2A1, SLIRP, SLPI, SMARCE1, SMOC1, SMOX, SNRPB2, SNRPN, SOD3, SON, SOX4, SOX9, SPARC, SPCS2, SPECC1, SPINT1, SPOCK1, SPRY1, SPTLC2, SRP14, SSR2, SSR3, ST3GAL5, STARD3NL, STAT3, STXBP6, SUMF1, SUMO2, SUSD2, SYNGR2, SYNRG, TACSTD2, TAF11, TBCA, TBX18, TCF7L1, TCIM, TCN2, TCTN1, TCTN3, TEAD2, TENM3, TERF2IP, TESC, TFDP2, TFF3, TFPI, TG, TGFA, TGFBI, TGIF1, THBS1, THBS4, TICAM1, TIMM10, TM9SF1, TM9SF2, TMCO1, TMED1, TMED10, TMED3, TMED9, TMEM176A, TMEM176B, TMEM205, TMEM243, TMEM39A, TMEM50B, TMEM59, TMEM59L, TMEM98, TMOD1, TMPRSS2, TMPRSS4, TMSB4X, TMTC2, TMX4, TNF, TOB1, TOP1, TP53BP2, TP53I11, TP53I13, TP53INP1, TP53RK, TPD52, TPM1, TPT1, TRAF4, TRAPPC2L, TRIB1, TRIM2, TRIM38, TSC22D1, TSC22D2, TSHR, TSHZ1, TSKU, TSPAN1, TTC17, TTC3, TTYH1, TUBA1A, TUBB, TUSC3, TVP23B, TXNRD1, U2SURP, UBAC2, UBAP1, UBB, UBL5, UGDH, UPF3A, UQCR11, UQCRH, UROS, USP22, VCL, VGF, VIM, VPS37B, VSTM4, WARS1, WDR86, WDSUB1, WFDC2, WNT7A, WSB1, XAB2, YIPF3, ZCCHC12, ZDHHC9, ZFP36, ZNF24, ZNF770
Column: Table10.xlsx-ALDH1A1-gene1; Table10.xlsx-S100A4-gene1

Genes (14): APMAP, APP, AURKAIP1, BGN, BST2, CCL2, CCND1, CD55, CD74, CFB, CXCL10, EDN3, EIF2AK2, ENO1
Column: Table11.xlsx-Sheet1-node1

Genes (32): BGN, CD74, CFB, CXCL10, CXCL17, GAPDH, HLA-B, HLA-DMB, HLA-DPA1, HLA-DPB1, HLA-DQA1, HLA-DRA, HLA-DRB1, IFI27, IFI6, IFIT1, IFITM1, IFITM3, ISG15, MRPL20, MRPL51, MX1, OXTR, PLTP, RPL10, RPSA, SAA1, SDC2, SERPINA1, TGFBI, TPI1, UCHL1
Column: Table11.xlsx-Sheet1-node2

Paper: PMC11907005
